Paper: PMC12822272
Source: Rummagene, which extracts columns of genes from supplementary tables. Genes are given as human symbols even where the study used another organism, and not in the table's order.

Column: 40360_2025_Article_1070.nxml-Table_1-Target
Genes (8): PTGS2, KIF11, PTGS1, CCNA2, CDK6, TYMS, CASP3, CASP1

Column: 40360_2025_1070_MOESM2_ESM.xlsx-Sheet1-The_DEGs_of_pSS_obtained_from_the_GEO_database
Genes (859): TYMS, NAB1, GOPC, ZUP1, GPR65, CAPZA2, SLIRP, FAM8A1, JCHAIN, NRIP1, IFI6, NUDCD1, CPED1, KNL1, COX16, NAP1L2, ICOS, CRYZ, IER3IP1, UBE2L6, HYCC1, RNF19A, XK, EVI2A, ATF3, SLC4A7, JAZF1, PI3, GPD2, MICU2, MRPL47, ZNF117, SCN3A, PARP11, TIGD7, S100B, COX17, SARNP, COMMD3, EOGT, TMEM252, ETFRF1, NFYB, DPM1, COMMD8, CDK17, THBS1, FCRL2, MYOF, PTGS1, CD2AP, NDUFA5, RALGPS2, RPL9, SLC39A8, DNAJC15, ZNF557, STYX, OTULINL, GAB1, JRKL, PSMG1, SLC25A24, CYSLTR1, PKD2, ANXA1, CALHM6, PSMA3, BRD4, ABCB10, ZNF780A, TMEM135, ETNK1, MS4A7, RCN2, VRK2, IMPA2, DPY30, MARCHF1, DBI, ZNF267, SLC71A2, LSM1, MS4A4A, ZNF684, SEPTIN10, OBI1, CD274, SIGLEC10, SERPING1, SCLT1, TOR1B, CLU, RBX1, BCAT1, NAPG, SCO2, CMTR2, RPS27L, NDUFB2, TMA16, PRKAG2, ZCCHC2, TCF7L2, RPL39, MT1H, TCL1A, IL1RN, RBL1, BEX2, UTS2, CPNE8, PSAT1, HDAC9, FBXO30, ALG14, CMPK2, SERPINI1, CARD16, GBP4, KAT2B, ALG10B, EED, MICAL2, ATAD2B, CPA3, RPL31, LRR1, TMEM50B, IFT57, NUSAP1, PLEKHF2, STARD4, SNAPC3, SENP7, PTPRO, MCOLN2, CLEC12B, ORC4, IGFBP3, SOCS4, RPL7, MRPS18C, MYSM1, HERC6, SLFN11, TMEM126A, CTDSPL, UQCRQ, MRPL13, BAZ2B, ROMO1, HACD4, MOV10, DHRS9, ZFAND1, SP140, KLRC3, SLC16A10, C5orf24, METTL4, FAM13A, SLC35F5, IFI44L, NFE2L3, MT2A, WDFY1, PTBP2, GSKIP, ZMAT1, ACOT13, TIGIT, RASGRP3, CCRL2, KLHDC7B, FBXO8, C1QB, SUCO, TRIM6, CMC2, MAD2L1, TMTC4, CIAO2A, AMN1, STAMBPL1, LRIF1, DNAJB4, MTX2, PSMA4, CAPZA1, LPAR6, DHX58, ZNF140, COPS4, BANK1, EZH2, NCOA7, ARL14EP, SRBD1, ITLN1, GIN1, GCNT2, TTC33, RPS7, CHCHD1, BLZF1, PTS, APOL6, TXNDC17, NRGN, KLRB1, MRPS28, ZZZ3, ZNF326, CEACAM1, EXOSC3, CHN1, TMTC3, TNFSF13B, IFI27, NIPSNAP3A, SRP9, RAPH1, EMG1, KBTBD8, TMCO1, PSMD10, ZWINT, GBP3, FPGT, ZNRF2, C1GALT1C1, CHUK, PDHX, NAP1L5, MT1X, OAS2, VPREB3, TDRD7, CCDC82, ITGA2B, POT1, EAF2, ATP5PF, DYNLT2B, P2RY12, MZT1, TLR7, KATNBL1, PHLDA2, TOMM5, FANCL, RCBTB1, COX7A2, RPS27, BLTP1, OTUD6B, RB1, INSIG2, TP53INP2, MFN1, PNPLA8, BLOC1S2, GTSF1, EPS8, PEX2, STRN3, ISG15, SHLD2, PYROXD1, RAP2A, MED21, GASK1B, NFU1, HNMT, SLC30A1, TAF1A, TXN, ZNF107, ARK2N, CPEB2, ZNF567, RPA3, TMEM123, STARD3NL, DDX60, IL18R1, CARNMT1, IFI44, CRISP3, KLHL28, NDUFB3, ATP6V1G1, MAP4K5, ZNF92, MYL6, XAF1, HAUS6, SLC35B3, LARP4, LRRN3, EIF2AK2, LEPR, TNFAIP6, ANKRD22, PCDH9, SLC24A3, ECT2, SLC26A8, PRDX4, GNB4, HIGD1A, MT1HL1, CGRRF1, MSANTD4, FPR3, SLC35A1, AKAP7, ARHGAP5, TOGARAM1, AIM2, TWF1, LGALS2, PARP9, CCL2, CLEC4D, SEPSECS, TRMT11, SLC19A2, GAPT, ARL13B, SOCS1, ACSL4, ZNF518A, GMNN, BBS10, MYBL1, MSH2, ERI2, MT1E, CD86, FAM241A, FAM209A, KIAA1958, CENPQ, CENPK, SHPRH, CHMP5, DMAC1, COX6C, LYSMD3, AGL, PFDN5, SAMD9, SNRPD1, PAIP1, RFX3, NAT1, C9orf72, TSNAX, HINT3, BAG4, PI4K2B, VIL1, CEP120, TRMT10C, CMC1, HAT1, DCHS1, RMDN1, MT-ND2, IFIT2, MT1G, TAF7, CXCL10, EMP1, UBA6, PPP4R2, CD52, PTGS2, ETAA1, ZBTB16, OAS3, TRUB1, NEFL, LMBRD2, HSPA14, COPS2, NHLRC3, RWDD3, TMTC1, ANP32E, CISD2, ESCO1, RGS18, CFAP36, CEP15, RPL22L1, NXT2, SLC15A2, TANK, SCOC, RRM2, PPP1R12A, STXBP5, AKR1C3, ATAD1, AP1AR, ARGLU1, PRPF39, TBC1D15, FAM169A, UCHL5, SNX13, SKIL, RGS1, P2RX7, TMEM156, DCPH1, ATP5F1C, HES4, TXNDC9, ZNF708, RBIS, TRIM22, SMC4, MIER1, LSM8, C2orf76, LACC1, ZMYM1, GLCE, RRM2B, SC5D, CCL8, ABCA1, SAP30, MBTPS2, RPL34, ATP5MJ, SLC16A6, PALM2AKAP2, DRAP1, TRIM5, NDUFA6, RAB33B, DDX60L, TIFA, ZBTB41, RPS24, LAP3, DTX3L, GATA2, SGO2, UTP15, TMEM200A, IRF7, RPS17, GAS7, CLEC4A, TFEC, UBL5, SMIM30, FGFR1OP2, SPTSSA, POLE4, RPE, FMNL2, ABRAXAS1, TRAPPC13, LSM7, BST2, TMEM256, MRPL1, PSMG4, SPARC, GBP5, ATP11C, MRPS23, CKLF, DCUN1D5, YEATS4, FAR1, RICTOR, ADAM9, CSNK1G3, COQ5, ZNF644, THAP5, FBXO4, CSTA, FEZ1, SH2D1A, RIN2, KIF11, DCUN1D4, EMC2, ANKRD46, DYNLT3, SLC38A6, ANKRD49, LIG4, CEP85L, GON7, PSMA2, HERC5, BMPR2, SNX16, ZFYVE16, MANEA, RWDD1, COMMD10, ZNF268, SF3B6, RSL24D1, PPIP5K2, LY96, NABP1, PARP12, ACSL6, NOC3L, COX7C, NIPBL, VAMP5, TRNT1, ANXA3, NTNG2, CTSL, TRIM69, COXFA4, RPL23, ZNF222, NMRK1, ATG5, LAMP3, SMC6, MAP4K3, SLC2A13, LMNB1, SPATS2L, ANAPC10, NDUFAF6, KRCC1, GLG1, TMEM164, CD72, NAA30, LAMTOR3, TMX3, TBK1, NME7, CCDC71L, MS4A1, ELMOD2, MRPL42, ERO1B, BCLAF3, VPS13B, BIRC3, ZNF571, PSMC6, DMXL1, IMPA1, MAST3, KIF21A, DBF4, NDUFS4, N4BP2, RSAD2, ELAPOR1, RNASE2, RPL27, CASP8AP2, GLRX, ZWILCH, GIMAP2, CLEC2B, IFT80, PCMT1, ZNF184, GPN3, ZDHHC17, SAMD9L, RFXAP, SMIM20, TNFSF10, SNX2, PLSCR1, IL18, NMD3, CASP3, MGLL, TMEM170B, MAGOH, RNF217, ERH, PARP14, TNFRSF17, BCLAF1, BLVRA, CETN3, MTHFD2L, PPIL4, BATF2, EEF1E1, POLR1F, PMAIP1, IGF1R, FCRL1, MRPL3, MPL, MRPL22, VAMP7, GMFB, INPP4B, HELZ2, IL15, CENPW, COMMD6, CD58, MCTS1, VRK1, RTP4, CDKN2C, WDR43, CASP5, S100A8, MRPL15, AZI2, HMGB2, DOCK4, TMOD2, HDC, MICU3, PIGA, CNIH4, C4orf33, CBX3, IFI35, KCTD9, POC1B, FAS, CUL5, SAMD4A, IFIT1, CKS1B, TTC14, GBP1, RB1CC1, TRIAP1, KYNU, GTF2H5, ARAP2, FHIP2A, BDP1, HINT1, OSTM1, STX7, TIMM10, PDCD10, ZNF22, LILRA5, C1D, MASTL, TAFA1, SNRPG, CLIC2, MAP9, SELENOT, ANKRD13C, TIMM8B, UQCR11, VPS29, ITGAV, FBXO6, IFI16, CD69, RNFT1, MRPL32, YIPF4, MYNN, PHF5A, ZNF230, YOD1, IMMP1L, CALML4, HIP1, MTHFD2, ABHD13, KIN, CDCA7, OASL, HSPA13, PHTF2, ZRANB2, GORAB, RPL26L1, LZTFL1, MRPL50, COX7B, GOLT1B, NCEH1, FCGR2B, TCEAL8, HAUS1, ZNHIT3, GZMA, SLC30A9, CLEC12A, RPS15A, RPS3A, GOLIM4, ABHD2, LY6E, IFIT3, GCH1, ACTR6, IKZF5, MACROD2, VBP1, KLHL14, GABPA, EPSTI1, ZNF627, BPGM, PDK4, COQ2, BIRC2, SUB1, HEMGN, BBS7, CREBZF, LAIR2, CHIC1, NDUFB1, ST8SIA1, CKS2, TVP23B, TBL1X, PARP15, OAS1, LARP7, PABIR3, ZNF736, AKAP13, POLR2K, LCORL, RBBP8, TMEM161B, IFIH1, RCOR3, BTLA, IFIT5, TMEM255A, HOXA1, SAMSN1, SIGLEC1, DEK, CCNA2, EFCAB7, CEP97, CASD1, XRN1, ZBTB26, TMEM116, SNX4, FAM76B, RRP15, CEP57, FMR1, CACNA1A, CCDC126, ELOVL6, FAM91A1, ECHDC1, TATDN1, IGF2BP2, TRMT10A, MTMR6, MRPL40, FAM3C, E2F5, PLA2G4A, IL7, ORM1, C9orf85, ARID4B, TMX1, PGAP1, SS18L1, CD226, LGALS3BP, PET117, PRSS33, SNX14, MPP7, RIGI, POLI, CHAC2, RAB8B, CCNT2, PPIL3, BTG3, TUBE1, CD200, PDIK1L, CXCL8, SGMS2, USP16, TMEM128, ZNF14, C21orf91, SLFN12, S100P, ZFP1, UFL1, SCRN3, MIER3, COG6, ZBP1, CCDC146, RPL41, H4C8, TMEM126B, PAQR3, STAP1, LSM5, NUDT21, GZMK, COX14, ZCCHC10, BCL2A1, ELL2, NMI, EEA1, MYH9, NDC80, ZNF180, STAT1, TRAT1, MX1, BMI1, CD28, METTL18, ZNF25, SLF1, DNAJB14, HAUS3, RNASE4, KMO, PNPT1, ZNG1B, RFC3, UQCC6, BORCS7, RFLNB, USP18, CDC27, FAM135A

Column: 40360_2025_1070_MOESM2_ESM.xlsx-Sheet1-Unnamed_1
Genes (560): IL18, HSPA2, PATJ, SMC3, GNS, MCCC2, DEFB108B, RPL11, PRKAR1A, SANBR, ZC3H12D, OAS2, INPP5D, BIRC6, ZSCAN10, UBTD2, FAM114A2, PDPR, IL12RB2, RNF25, MCUR1, SLC35A3, ZNF79, TAS2R14, ATP8A1, RBM38, CLN5, SPON1, CWC27, CUL3, HELZ2, NDC1, INSYN2B, HSH2D, CDAN1, SAMM50, IFIT1, WWP2, ZNF529, WRN, ZSCAN26, GART, ZBTB20, PALS2, ARL5B, SCD, PPFIBP2, AXL, PRPF8, PIGG, TNFRSF25, BZW1, IFIT5, FBXO45, VPS35, SPSB1, ZFP64, PRKCA, RPA1, FLCN, VPS16, TYMP, MAML1, PNPT1, IRF2, TNFSF9, NPHP4, GNPDA2, TBK1, B3GNT9, DNAJC2, PPIE, ITM2A, ITPR2, LMBR1L, ANKRD9, ASAH2B, STX2, SAMD8, ELOA, IL18RAP, RB1, IFIT3, RAB11FIP2, CLIC3, RRP1B, CENPH, NFRKB, KHNYN, CCR1, EIF4A1, ALG6, SLC38A2, XAF1, NBL1, HNRNPUL2, WDR91, AGO2, PRPF40A, MESD, IFI27, DPP4, EIF1AX, ZNF260, PARP14, ARHGEF7, PAQR7, TAGAP, CEP126, NFIA, CCDC66, KLHDC7B, ST13, PITPNB, PIGP, SEC62, ASB14, OAS1, FAM50B, CMPK2, POLR3F, TAF3, DDX60L, UBR4, UTP25, PRDX3, MPP1, ZNF324B, AMT, PCMT1, RIPOR3, ZNF274, COX19, HSF2, MED21, PHF11, SETD3, RPS5, LY6E, DDX60, FLYWCH1, OSER1, EPM2A, ALDH8A1, LATS1, USP27X, TLE2, PARP10, NDUFS3, ARID5A, PBXIP1, SAMD9L, ACER3, SF3A2, ATPSCKMT, EHD3, PI4K2B, TOMM22, PRORP, NSA2, VDAC3, EPSTI1, CPA5, LYSMD2, ZBTB46, SNX27, IVD, PKLR, SEC14L1, GNAQ, TRAPPC1, PDCD2L, SLC23A2, CNDP2, TMEM167A, ABCC2, CLSTN3, MINK1, ATP13A4, PDZK1, AKTIP, SHFL, SESN1, AGPAT5, TET2, C6orf89, CEP57, KIF18B, COPB1, ZNF709, LTB4R, SS18L2, CLASRP, COQ8A, YTHDF3, PPM1K, PHF20L1, MRTO4, NAGA, SPATS2L, TRIM5, PRMT2IP, ZNF791, C14orf119, GPD2, FAR2, TIGD7, RLIG1, TRIM69, OAZ2, GLOD4, CCDC6, MX1, STK33, TNFSF13, TOB2, GALNT11, STAT1, EFR3A, POLR3C, TUFT1, CCDC71L, CRTC3, PTRHD1, CASP1, IRF7, RAB10, RIPK2, CYTH2, DNM2, PBLD, LGALS3BP, SIGLEC15, RUNX2, NEDD1, SOCS1, NUDT15, IRF9, NEXN, GAN, MX2, SEMA6A, ATP10A, TPD52, HERC6, ZNF766, IFI44L, FBXL3, POLR2J3, LNPEP, TRIM38, MTHFD2, PCED1A, PML, DPY19L4, TSGA10, CCDC88A, LAMP2, ZNF593, HIC2, BMPR2, HLA-DOB, MED23, GIMAP6, CATSPER2, NSUN2, COA5, TM2D1, HGSNAT, ATG10, ANKRD23, ZNF689, TRIM22, ZNF75A, ENTREP1, APC, REEP5, C2orf76, SIPA1L2, TRIM56, LMBRD2, ZNF146, PARP12, COQ9, IL7R, SIRAL2, ZNF487, GGCT, NCF4, RALGAPA1, ARMC7, FRS2, LSM12, E2F2, MORC4, CDKL3, CORO1C, CTC1, MGST2, NFYA, ACD, SLC60A2, CPOX, NAALAD2, CSTPP1, USP42, ASH1L, TM9SF1, RBM25, SELPLG, NET1, ATOX1, NDUFB3, RALA, ZNF420, ISG15, XPNPEP1, YOD1, MYLK, ESCO2, TBCE, IMPA1, SOCS3, TATDN3, FASTKD2, CTHRC1, IFI35, PRR4, HAVCR2, SLC5A6, IBTK, ARB2A, GRK5, KALRN, IRAK2, C11orf21, SLC17A3, MOSMO, WWP1, MUC1, RASGRP3, BACH1, CAPRIN2, PTGER2, HELLS, MYADM, NUCB2, BRCA2, HMGB2, ST6GALNAC2, DPYD, PDS5A, TCTA, ZNF621, SLC38A9, IFI6, EHBP1, CD83, TSPAN14, CMC4, KAT2B, LPIN2, GDE1, ARFIP1, SLC18A2, PELO, FBXL2, IRGQ, ANTXR2, IPO4, SIGMAR1, UQCRH, TGS1, SCAF1, TNFSF10, PGAP1, AP5M1, NDUFAF6, RNF130, PLD3, TMEM117, BEST1, ANKRA2, GFM1, THRA, MASP2, USP18, SUSD4, PJVK, GPR15, STRIP1, ARID4B, JOSD1, CYSTM1, IFI44, CTPS2, ASAH1, STX5, CCR2, ARRDC3, SLC15A2, CASK, CDK6, BFAR, TMEM263, PHF3, GTSF1, ISCU, FAM131B, GTF2H1, ZNF8, ZBED4, UCP2, HSCB, ZCCHC18, HERC5, GFOD1, C19orf12, RAB23, DNAH10, GSKIP, TRDMT1, MAGEE1, TRAF3IP2, KLHL2, CFAP210, CHMP5, OR7D2, BLOC1S1, XRN1, PFN2, S100A11, STX7, LGALS9, SWI5, SUGP1, R3HCC1, MCOLN1, REL, MECR, ABI2, MTMR9, PPHLN1, TPK1, RBM28, STAP1, H1-0, PLAC8L1, CARS1, WDR11, NAP1L2, ADAR, EIF2AK2, H3C11, KCNG2, LACTB, SP2, NUP160, RBPJ, LIPC, ERRFI1, IRF2BPL, SAP30BP, TMEM164, TTC16, PDE4B, TOR1AIP1, WIPI1, ANKRD13A, PDZD9, IQCB1, SLC2A4RG, ERAP2, CMTR1, BMP6, POLR1H, BUB1B, NDUFAF1, MRPS7, SUN1, DDB2, HERC2, CD300A, GADD45A, HMGN4, SYNJ1, PARP9, PLSCR1, COL18A1, BST2, FMN1, FGFR1OP2, TRADD, CBLB, SCMH1, SNRNP25, KYAT3, SAMD9, SLC35G2, SCO2, ARG1, TTI2, MIB2, SGCE, SIPA1L3, CTSW, PMCH, RBM4B, WDSUB1, ABCC5, ASB3, RSAD2, PAPOLG, VAMP4, SPG11, CIDEC, PCK2, ACYP1, ATP1B1, SLC14A1, RIMKLB, SLC25A30, VCPKMT, EIF5B, MAN2A1, PDCD6, H4C13, CHD9, BMI1, KCNQ5, ZNF627, CD200R1, FHL1, MAT2B, C10orf143, CYB5R1, ERO1B, ZNF121, TRMO, ZCCHC3, ZFTA, AGRN, DAZAP1, CAMTA2, PGAP6, SMAD1, RAB4B, TSNAX, BCKDHB, OSBPL11, DNAAF11, SCRN3, SP140L, TMEM237, GNG8, SLC39A7, PFKFB2, LAMP3, ACOX1, ZMIZ2

Column: 40360_2025_1070_MOESM3_ESM.xlsx-Sheet1-The_toxicity_targets_of_BPA_obtained_from_databases
Genes (103): MAPT, SHBG, CHRM1, NR1H3, TRAP1, SLC6A4, JAK2, ADRA2A, NR1I2, NR1H4, GABBR1, MYLK, BCL2L1, CA4, DRD3, CA5B, HRH4, GABBR2, SRD5A2, HTR2A, IGF1R, CA5A, ADRA2B, FTO, PHLPP2, CHRM3, DRD2, ALPL, ESR1, ACHE, ESR2, ALOX15, CYP19A1, MAPK9, CDK5R1, PARP1, FGFR1, ALOX5, CLK1, CA13, FASN, PTGS2, HTR6, RORC, ROCK1, TRPA1, ADRB3, HDAC6, DYRK1A, CA2, HSP90AB1, SLC6A3, SRD5A1, DAO, MMP9, MMP2, PLA2G2A, HTR2B, LTA4H, AR, PAK1, RPS6KA3, ADRA2C, MAPK10, ADORA3, JAK3, BRAF, TYR, DRD1, CTSK, DYRK1B, GABRG2, PRKACA, GABRA1, SLC6A2, UPP1, PLEC, KCNN4, HTR3A, AKT1, TACR2, HSP90AA1, MMP1, CDK5, ALOX12, RIPK2, CCNA2, QDPR, MAP2K1, ASAH1, EPHX2, IDO1, ESRRG, RAF1, DRD4, DUSP3, CA7, HDAC1, GABRB3, CA14, BCL2, PTGS1, DHFR

Column: 40360_2025_1070_MOESM3_ESM.xlsx-Sheet1-Unnamed_1
Genes (10): LEPR, ESR2, ESR1, HSPA8, CYP19A1, NR1I2, HOXC6, NOS3, ESRRG, AR

Column: 40360_2025_1070_MOESM3_ESM.xlsx-Sheet1-Unnamed_2
Genes (165): NR1H3, ELANE, MMP3, GC, FGFR1, SYK, DPP4, HMGCR, AKR1C3, TGM3, ADAM33, SULT2A1, MMP9, GSTA1, TTPA, FGG, PPARD, AKR1C2, IL2, AGXT, HPN, ESR1, BIRC7, LTA4H, CA2, GSK3B, FNTA, BACE1, NR3C1, ZAP70, MTHFD1, MMP1, PLA2G2A, CCNT1, NQO2, JAK3, CALM3, GART, ALB, BHMT, ESRRG, GSTT2B, FKBP1A, CCNA2, MAP3K10, RBP4, LCN2, HPGDS, NR1I2, AR, GSTM1, GRB2, SHBG, METAP2, MMP16, MTAP, GSTM2, MET, CHEK1, DHFR2, SOD2, RXRA, TGFBR1, KAT2B, DCK, FECH, PKIA, CTSB, BCAT2, KDR, ABO, SRC, PDPK1, PROCR, RARG, MAPK14, CASP7, EIF4E, MAPK1, AKR1C1, KIT, BST1, FABP6, PDE4D, PPARG, PCTP, INSR, OTC, REN, LSS, AKR1B1, NR1I3, AMY2A, MMP8, TYMS, CRABP2, HSD11B1, JAK2, PIK3R1, F7, CYP2C9, CCL24, THRA, RXRB, EGFR, F10, MMEL1, PGR, DTYMK, PTPN1, DHODH, CDK2, IGF1R, TTR, CASP1, ADAM17, AURKA, THRB, MDM2, FABP7, FABP3, CASP3, CDK6, UCK2, NOS3, MAOB, NR2C2, SORD, F2, MAOA, HDAC8, ITK, HNF4G, SETD7, HSP90AA1, GSTA3, MAP2K1, GSTP1, NR1H2, SULT1E1, GSR, SEC14L2, PNMT, RARB, SRR, HSP90AB1, NR1H4, MMP12, HSD17B1, SULT2B1, KIF11, EPHB4, GLO1, MAPKAPK2, HNMT, RORA, PYGL, ESR2, DPEP1, NR3C2, ADK, TEK, PDE4B, MMP13, DUT

Column: 40360_2025_1070_MOESM3_ESM.xlsx-Sheet1-Unnamed_3
Genes (102): OPRM1, MAPK14, KCNH2, MMP1, CHRM4, VIPR1, NR3C1, ADRA2A, AVPR1A, CXCR1, DRD4, DRD2, AR, MC5R, CALCR, PTPRC, RHEB, CYP2E1, PPARG, DYRK4, HRH1, CNRIP1, PTGS2, LCK, RXRA, GSK3B, GALC, CHRM5, CCKAR, CCR2, MAOA, HRH2, PRKCA, CLK3, FLT1, NPY2R, GLP1R, IL36B, ELANE, NPY1R, PTAFR, MAP2K2, EDNRA, CHRM1, HMGCR, NFE2L2, CHRM3, ESR2, CLK4, ADORA1, CDK5R1, DRD1, GLS, CCR5, CCR4, ADORA3, CYP3A4, CHRM2, MC3R, HDAC6, DRD3, DYRK1B, FYN, ADRB1, ADRA2C, CYP2D6, ADORA2A, CSNK1E, CYP2A6, SLC6A2, KRAS, CYSLTR1, ESRRG, BDKRB2, ADRB3, ADRA2B, SULT1C4, CYP1A2, TDP1, CYP2S1, TSHR, SIGMAR1, CA2, HPGD, ADRA1D, RORC, SLC6A3, PTGS1, PDE5A, CLK2, CYP2C19, ACHE, ADRB2, OPRD1, ESR1, CTSG, CYP2C9, CASP1, ADAM9, CCN4, SLC6A4, MC4R

Column: 40360_2025_1070_MOESM3_ESM.xlsx-Sheet1-Unnamed_4
Genes (315): CHRM2, MAPK9, F7, SETD7, RXRA, NFE2L2, AURKA, MMP2, NR1H2, PROCR, PLEC, KIF11, TSHR, CA5B, HSPA8, MAPK10, BCAT2, NR1I3, NR1H3, DHFR2, CYP2E1, CA4, OPRM1, HDAC8, IDO1, SLC6A4, SORD, CHRM1, GSTT2B, GABBR2, CA2, GABBR1, CASP1, PTGS2, PDE4B, CDK6, SEC14L2, RORA, KRAS, PRKCA, MTHFD1, CLK2, CCR5, PTPRC, MMP8, PPARG, FYN, PYGL, HTR3A, IL2, PRKACA, FGG, BST1, CYP1A2, NR1I2, AKR1B1, CLK4, TTR, EPHB4, DRD1, HPGD, QDPR, CYP2D6, HRH4, CCNT1, PTGS1, SULT1C4, PARP1, MAOB, CYP2C9, MTAP, CNRIP1, PNMT, HOXC6, SULT1E1, HSP90AA1, DAO, PCTP, RBP4, JAK3, TRAP1, HSD17B1, CYP2C19, MAPK14, NR3C2, PLA2G2A, DTYMK, ABO, MMP9, F2, PDE5A, DYRK1B, TEK, PHLPP2, NR1H4, ALOX12, AKT1, CYP2S1, ADRA1D, AGXT, NQO2, LSS, ADORA3, CLK3, CTSB, NR3C1, ADRB2, ALOX5, BRAF, EGFR, PGR, SULT2A1, SIGMAR1, GALC, HDAC6, KIT, CCN4, HTR2A, LCK, CASP7, TYR, CA5A, FASN, CCNA2, ALB, GSTP1, FABP7, CDK5, RPS6KA3, CYSLTR1, AKR1C3, ALPL, MAPT, TTPA, PKIA, OTC, CCR2, ALOX15, THRA, BDKRB2, ELANE, GABRA1, NR2C2, GART, METAP2, LCN2, GSK3B, HRH2, CHRM5, HPGDS, DYRK4, HNF4G, TDP1, MC5R, EPHX2, CRABP2, CTSK, ADRA2B, MAP2K1, GSTM1, ASAH1, NPY2R, GSTM2, HMGCR, GC, GLS, CDK2, SYK, HTR2B, DRD4, MMP1, FABP6, TRPA1, GSTA3, GSTA1, DPEP1, ADAM17, CXCR1, ADRB1, MMP16, ADAM9, CYP2A6, NOS3, IL36B, HSP90AB1, FLT1, CCR4, TYMS, GLO1, MAOA, MMEL1, CASP3, IGF1R, AKR1C2, MET, PPARD, TGM3, INSR, PAK1, DYRK1A, UCK2, RIPK2, DUSP3, ADRA2C, GRB2, SHBG, HRH1, HDAC1, MAPK1, DPP4, FGFR1, BHMT, ESR2, CCKAR, MAPKAPK2, BCL2, ITK, AKR1C1, AVPR1A, ROCK1, RAF1, ESRRG, HPN, ADAM33, OPRD1, PTPN1, MAP3K10, EDNRA, MAP2K2, CYP19A1, ZAP70, PDPK1, CSNK1E, MMP13, JAK2, SOD2, ADK, DHFR, EIF4E, TGFBR1, BACE1, RORC, ADORA2A, GSR, MYLK, THRB, PIK3R1, KCNN4, CDK5R1, DRD3, SRD5A2, ADRB3, TACR2, CALM3, DRD2, RHEB, FABP3, AR, GABRG2, ESR1, KAT2B, SRR, VIPR1, CALCR, RARB, CA13, MC3R, MMP12, PTAFR, MC4R, UPP1, PDE4D, CTSG, FNTA, RARG, ADRA2A, MDM2, CLK1, SRC, DHODH, KDR, SULT2B1, DCK, FTO, CA14, HTR6, LTA4H, KCNH2, NPY1R, CCL24, LEPR, F10, FECH, FKBP1A, GABRB3, MMP3, BCL2L1, AMY2A, ACHE, GLP1R, SRD5A1, RXRB, CHRM4, HNMT, DUT, CA7, REN, ADORA1, BIRC7, CHRM3, SLC6A2, CYP3A4, CHEK1, HSD11B1, SLC6A3
